Paper: PMC5513062
Source: Rummagene, which extracts columns of genes from supplementary tables. Genes are given as human symbols even where the study used another organism, and not in the table's order.

Column: supp_060962.117_Supplemental_File_2_G4_overlapping_with_miRNA_binding_sites.xlsx-Feuille1-Gene
Caption: Supplemental Material
Genes (609): ACTL8, UNC13A, CEP63, TSPAN4, MYO18A, ESS2, RTL10, LFNG, KCNJ9, OLIG3, AP3D1, SMYD1, ELK1, ISM2, FOSB, SLC25A10, TRAM2, GATAD2B, HGS, CSNK1G2, FRAT1, SELENON, WIZ, IL21R, L2HGDH, GTPBP1, ARHGEF12, GOSR1, CHD5, NUCKS1, PSMD3, CCDC9B, CLN8, CPSF4, RAB6B, NPM3, SHB, ENC1, PIP5K1A, RPIA, PTPRS, UNC5B, CHRM1, MAP3K10, MAFB, WIPF1, PGS1, ATF5, MAGIX, EFEMP2, PHC3, ZNF784, ADISSP, B4GALT2, ACVR1B, PDAP1, ADAMTS17, NEO1, REEP2, PRKACA, ZMIZ1, LIMK1, ATAD3B, GRIN2D, SHISA4, PARN, KCNH1, DLGAP4, MGAT3, CYGB, RXRA, CAMK2B, CLDN4, RAP2B, MAFG, MLC1, C10orf105, ZNF516, PEG10, NFKBIL1, DVL1, TM9SF3, PPP1R9B, HPCAL1, YWHAG, CXCL12, RNF216, MALL, PALM, SPN, WDR82, ENSA, DNAJB2, PRR7, NSG2, PLCG1, ABHD2, TSR1, PTPRU, TAPT1, RPS6KA3, PHF21A, CIC, TMEM129, ETS1, PHLDA2, RACGAP1, ACTR1B, GSK3B, HES2, ZCCHC12, FAAP100, FURIN, BRSK2, SET, ELAVL3, LRP3, RAD23B, MDFI, KLF9, TIMM17B, BAK1, TMEM198, RIMS3, OLFML2A, FBXL19, ERF, ZNF740, MYO6, ULK1, CD226, CTDSP2, HNRNPA0, CMIP, SERPINH1, ZNF462, TMEM63B, SYT2, CYLD, IGF2BP3, GPSM1, TNPO2, ACVR2B, SDC1, PHF19, CDC34, LSM14B, ONECUT2, ITPRIPL2, LAMP1, ACTN4, PAX7, CORO6, SLC9A1, CDK5R2, RBM27, ZZEF1, EIF5A, MFGE8, LHFPL4, BASP1, RAPGEF1, OLIG2, PTK7, CHMP4B, CABP5, ZMIZ2, GPIHBP1, SLIT1, TIPARP, TAOK2, KCNMA1, RASL10B, PRX, FUZ, TMEM167B, MLLT6, CELSR3, PLXNA4, STMN3, NKX3-1, IGSF9B, BBC3, PTCH1, KREMEN1, COL1A1, SURF4, EFNB3, SLA2, DDIT4, E2F6, GYS1, ZNF276, SLC46A1, RNF121, GAB2, TSPAN9, FOXK1, SRRM2, GNB1, MAPK8IP1, IGDCC3, PRPF19, NALF2, RHOBTB2, LMNB1, ADO, KCTD5, ZBTB7B, MTSS1, SMARCC1, ZNF365, ADCY1, AQP10, KCTD12, ARL2, PRDM16, MPDU1, UBTF, CACNA1I, EMX2, ZNF362, NMNAT2, MTHFSD, SDC4, DAZAP1, CCDC71, SCD5, INPPL1, RCOR2, NDOR1, MAVS, BMF, GANAB, DTX3, MYOCD, MTA2, GGA3, KCNJ16, DDX17, EMP1, YAP1, GPR55, SHC1, AKT2, PODNL1, PIP4K2B, RARA, TRIM25, MAP3K12, MAPK8IP2, MKI67, WNT3A, BCORL1, RAPGEFL1, ARHGEF2, HTRA4, ASCL2, LRFN1, KCNC1, SNX29, CEACAM3, TMEM266, PRKCE, ADCY9, MED26, KIF1A, PFKFB3, GPAT4, ERGIC1, GATAD2A, NHSL3, PRKCA, POU4F1, CXCL3, GALNT2, BRSK1, NEURL1, RMND5A, ADRA1A, MTMR9, TESMIN, ZNF512B, FZR1, DHX33, SOX11, HMGA2, TATDN2, SYP, FRMD4A, DAG1, FXR2, DPF1, CLASP1, CLPTM1, TMEM184B, RBM33, MID1IP1, HDGF, NFIX, TAF1, DDX54, BRD1, ITIH5, NR2E1, C3orf18, GIGYF1, SH3GLB2, PURB, MBTD1, TSC22D4, ZMAT2, IQCE, TTYH3, HOXB9, SEMA7A, CTSC, MAP2K7, NUFIP2, E2F1, RCC1, ANKRD52, NCSTN, BRD4, IGF2, SLC44A2, PTP4A1, RRBP1, SV2A, CLEC11A, RAC3, GLRA2, ANP32A, TAF5L, SYNGAP1, TNFRSF25, PPP3R1, CSDC2, RORC, CDKN1B, EEIG1, LRIG1, MED1, DHX37, CES3, SLC37A1, UNC119B, TRAPPC10, DVL3, DLST, SHMT2, ADAMTS4, MYT1, FBXO10, TFAP2B, BMP7, ZBTB7A, SRF, PHF5A, ACADS, BICRA, IGLON5, SNPH, HCN4, HIC2, UBE2I, MAP1A, SETD5, BMP8B, EBF1, GRAMD4, APP, SMOC1, RASGRF1, TTC7A, KCNJ2, ZNF385A, MEF2D, LASP1, LRRC4, GPATCH3, CAMTA2, FAM131A, AP2B1, OGG1, ATAD3C, PMEPA1, FKBP10, FGFR3, KDM4A, CYP19A1, TMEM185A, MMP25, NKAIN1, MUC21, NFE2L1, TMOD2, P2RY11, GGT7, NSD1, EZH1, NEU4, SHANK2, KCTD11, KLF13, ADARB1, NEURL4, OPRD1, UBE2K, RAPGEF6, PEX5, RNF44, RAB35, SH3GL1, JUN, DUSP9, NECTIN1, IGFN1, ZFYVE9, PIN1, AKAP13, HIP1R, CCNJ, CREBBP, ATAD3A, ASB1, FAM53B, HNRNPUL2, ADRA1B, NAPEPLD, KIFC3, TP73, C6orf89, ZFAND3, ZC3H7B, NAP1L4, GPC1, RAB5C, CD86, U2AF2, TAGLN2, EIF1AD, RND2, THRB, GAS2L1, SLC2A4RG, KCNK7, HYOU1, FAM168A, HOXB4, MTF1, H1-0, WNK1, KNCN, ARHGEF18, RTF1, MAP7D1, TBC1D14, ACACB, PIK3C2B, BAHD1, HS1BP3, POLR2C, FBXL16, MTMR3, PAX2, MTHFR, B4GALT5, THAP3, ZFP36L2, LTO1, RIMS4, DCUN1D3, BRD2, NUMBL, ASPNAT, NCOR2, NBL1, ITPKA, CEND1, MARK2, GSC, PAPPA, POLR2E, P2RX6, BCL9L, BHLHE22, RBM14, XIAP, MARK4, AP1S1, USP48, BCL2L2, PPP1R16B, WDR5, SEMA4C, LPCAT1, TNPO1, TCF20, EIF5AL1, LLGL1, FOXO4, PRKCB, BMP8A, KHDRBS1, DHH, ATF6B, BTBD9, MEX3D, SDC3, SLC6A8, POLA2, CAPZB, VPS13D, IKZF4, TRAF4, SLC12A4, EYA4, HOXB13, ABAT, LRRC20, PIM1, PCTP, CTSZ, IFFO2, ZFAT, WWC1, DNAJB1, CTDSP1, DDX6, CRIM1, IER2, LRRC59, PTPA, LONRF2, SNX18, INHBB, CHST12, NR2F2, AMZ1, HNRNPUL1, SOX2, ZCCHC2, SOX6, ORMDL3, FADS2, SYNGR1, VEZF1, SLC32A1, QSOX1, DLG3, CYP26B1, TNRC6B, ISLR2, H6PD, BIN1, BRPF1, SEMA3G, DSTYK, DAAM2, RGS19, MMP11, HIPK2, SMC6, OTUD3, ACBD4, RASA3, PIK3R1, TBKBP1, RALGDS, TMEM109, ADGRE2, TMEM120B, LMNB2, TMEM65, SLC25A22, DNASE2, SACK1H, EPN1, SMG5, APBB1, LYNX1, ISOC2, PDZD4, HIF3A, YKT6, NTN1, MRC2, RBMS2, DPYSL2, ACTR2, SPSB1, BARX2, SH3PXD2A, TOB2, CBX1, GGA2, MIDN, ATXN2L, ZNF664, MED13L, NDST1, PLXND1, THRAP3, MAFF, EPN2, CD247, TECPR2, SLAIN2

Column: supp_060962.117_Supplemental_File_1_G4_in_the_3_UTR_of_human_mRNAs.xlsx-3UTRef_human_fasta_G4DNA_corr2-Gene
Caption: Supplemental Material
Genes (981): HHIPL1, MEX3A, GPIHBP1, CPSF4, ZBTB7A, MAP3K10, DPYSL2, RANGAP1, EFEMP2, TMEM198, ABHD2, NEU4, ATP2A3, B3GNT8, UNC13A, FBXO10, TMEM109, POU2AF1, TFAP2B, MTHFR, NMNAT2, PIM1, NR2E1, CACNA2D2, KNCN, GLRA2, CERS4, YAP1, CERT1, ACACB, FZD8, TSPAN9, FRMD4A, INHBB, SLIT1, TMEM250, DPF1, SYT2, PTK7, PTGIR, SLC8A2, SDC4, MLC1, POLR2E, ADGRE2, RAB11FIP4, MRC2, CCDC149, NBL1, NUFIP2, ZCCHC12, TM9SF3, DDX6, PNMA5, ACVR1B, PGS1, TATDN2, B4GALT2, ATAD3C, CLDN4, GLYR1, PPP3R1, ZNF503, FOXL2, FAM163A, IGF2, TMEM120B, SLC43A2, GGT7, MEX3D, UBALD2, SEMA4C, ATP13A1, IQCE, EBF1, P2RY11, CMIP, USH1G, PTPA, DSTYK, TTC7A, CYLD, LPCAT1, CACNG2, NSD1, DVL3, TMPRSS2, LAMP1, SLC39A7, RAD23B, SLC6A17, HAS3, NTM, GATAD2B, TLE5, SRRM2, LRFN1, CDKN1B, LRRC4B, NCSTN, AP1S1, HDAC11, KLF13, NDOR1, RAP1GAP2, ELFN2, BCL9L, KCNK7, SLC37A1, SURF4, MAFK, GRAMD4, PRRC2A, ATAD3A, SLAIN2, EFNB3, MBTD1, CLEC3B, RASL10B, AP3D1, RNF121, ADRA1A, NECTIN1, CLPTM1, EZH1, TLCD3B, TSR1, RBM27, ING5, TOR4A, SMAD6, NYAP1, EML2, PTPRU, PARN, IKZF4, MPDU1, PIP4K2B, ADARB1, MYO18A, MIDN, DDIT4, GAS2L1, RTL8C, SNX18, ENC1, FUZ, QTRT1, DDX54, SH3GL1, BIN1, SNPH, ZMIZ1, TESMIN, PURB, ZBTB49, LDLRAD2, POU5F1B, GARIN5B, PMVK, CHMP4B, PLCXD3, PPP6R2, C2CD4C, CEACAM3, MARK2, WWC1, IGFN1, UNC119B, CAPS, MAPK8IP2, HYOU1, THRB, LMNB2, ANK1, TBC1D24, PANX2, VPS13D, B4GALT5, INPPL1, FZR1, NUMBL, ATAD3B, PRKCA, CTSZ, TCF20, FAM78A, NDST1, TTBK1, KCNJ2, HPCAL1, ATF6B, MDFI, ZMAT2, KLF9, ADAMTS10, HOXB6, FUT7, GTPBP1, FAM219A, ITIH5, NTNG2, ACTR2, ARHGEF12, TAF5L, ARMH3, FIGNL2, BRSK2, SLC11A1, CEP63, SLC12A4, GPR55, C3orf18, MYOCD, PIN1, GNAO1, SERPINF2, SORBS3, IFFO2, SCN2B, MED1, SET, XIAP, CAMKV, NAP1L4, GPAT4, ISLR2, BRD4, HOXB4, SPPL2B, TMEM132E, E2F6, NR5A1, CBX8, BAHD1, PPP1R8, COQ8A, SMOC1, CD247, SMYD1, BRD1, MCOLN1, NALF2, HMGCS1, PDZD4, SHMT2, RBFOX1, OPRL1, TBKBP1, SMC6, ZNF516, RNF44, LMBR1L, ERGIC1, ELAVL3, ASPNAT, SPSB1, AP2B1, HSPA12B, ABHD8, AMZ1, BCAM, TIMM17B, ASIC1, CACNA1I, BCORL1, MFGE8, UBE2K, FAM110D, HOMER3, NAT16, TAPT1, RCC1, NELFB, RAPGEF1, TOP6BL, HOXB13, ARL2, DGKQ, HIPK2, KCNA7, ETS1, SKIDA1, TP73, KLF16, RTF1, MTF1, IGSF11, ACVR2B, BAK1, HNRNPUL2, SRF, AQP10, GRIN2D, CCDC28B, SYNPO, LIPE, NUTM2B, ZFP36L2, ADCY9, ILK, PPFIA3, SYT13, MAP2K7, PRKACA, SCRT1, PSMB11, SYNGAP1, SCT, SLC4A1, CORO6, ACBD4, FAM131A, CSNK1G2, PHF19, NSMF, ANKRD52, DIRAS2, LINGO1, TAOK2, LLGL1, KPNA6, RASGRF1, POGZ, TMEM82, BCL2L2, PTPRS, WASHC1, TNPO2, ELK1, PIP5K1A, AAK1, LTO1, JUN, KISS1, DHX37, BBS5, CXCL12, ST3GAL4, CBLN3, DNAI2, ADAMTS4, MAVS, FXR2, CACNA1C, SHANK2, NCOR2, NEURL4, CHRNB2, ALDH4A1, NOXO1, SP6, IER2, GSC, IGLON5, SYP, TEAD4, SPN, EMP1, TSPAN4, ITPRIPL2, SDC1, GNB1, CYP2A7, HIP1R, GANAB, LMNB1, AEN, DIO3, BMP1, SPTBN4, CELF3, KCTD12, RASD2, GGA2, CLASP1, GIGYF1, SLC17A9, SLC25A25, PIK3R1, KIFC3, RASA3, WDR5, FRAT1, PEG10, RPS6KA3, PEX5, CTDNEP1, PRX, OXCT2, UBE2R2, NTN1, ABCA9, CES3, ENSA, TOB2, WIPF1, CPLX4, PPP6R1, KCNC1, CD86, SPATA33, EEIG1, TCAP, PITPNM3, GOSR1, YKT6, NKX6-2, BRPF1, SLC25A22, TMEM65, ARHGEF17, TRAPPC14, TRIM31, PXMP4, LYNX1, WNK1, SEMA7A, PHKG1, ZZEF1, DAG1, PSD, PRKCB, TAPBP, ARPC4, TMEM185A, RRP1, C6orf89, B3GALT6, ZNF512B, ADCY1, RETREG3, SHISA4, WTIP, CHID1, ZNF740, SACK1H, KCNJ9, DHH, ADGRG5, ZIC1, CACFD1, DUSP15, PGAP3, KCNIP3, EYA4, POU5F1, NR2F2, CTSC, COL1A1, H2AJ, AMT, RAB6B, ABAT, DNAJB2, HOXB9, HEPHL1, SLC46A1, BCO1, BMF, U2AF2, FOXK1, IQSEC2, PLXNA4, HDGF, STAC2, ERF, TSGA13, RPIA, ACTR1B, NRXN2, GIMAP6, MKI67, ARHGEF2, ADGRA2, NUTM2A, LGALSL, EHD4, FARP2, RPS6KB2, SEC14L2, OPRD1, TMEM184B, JRK, PIK3C2B, OLIG3, MAP3K12, RALGDS, TAP2, PPP1R9B, SLCO2B1, NOL3, MID1IP1, BMP7, FOXJ1, NFKBIL1, PTP4A1, TBC1D14, NUCKS1, POU4F1, HES2, APBB1, ARHGAP32, BRD2, POLR2C, NKAIN1, MUC21, NAPEPLD, PRG2, SOX6, LIMK2, IL21R, IGSF9B, MMP11, NKX3-1, CXCL3, BMP8B, PTPN5, CELSR3, RBMS2, CCNJ, SNAPC2, KDM4A, SERPINH1, LFNG, EMC10, ONECUT2, MTA2, CDK16, TCF15, HTRA4, TMEM92, RMND5A, SZRD1, EFNA3, XKR7, USP27X, KREMEN1, TMEM266, MAP4K4, SIT1, ASB1, SEMA3G, SPDYE2, ACTN4, PFKFB3, CDK5R2, FAM168A, FRMPD3, CATIP, ADGRD1, PRPF19, DDX17, GPSM1, HNRNPUL1, LIMK1, PRDM16, TRAPPC10, RARA, PHF21A, ISM2, OGG1, SFRP1, GGA3, RCOR2, FAIM2, STMN3, CTIF, ZSWIM6, RAB35, USP48, SPECC1L, CBX1, FAAP100, PLEKHA2, AARD, FBXL16, BICRA, CMKLR1, MTSS1, MMP25, FOXO4, WNT3A, MLLT6, DCAF11, MAGIX, MAFF, ADGRF3, ADRA1B, NPAS4, RHOBTB2, TRIM63, SARM1, NEURL1, TMEM63B, ADAMTS17, SLC32A1, AKAP13, KDM2B, THAP3, BRSK1, RGS19, FADS2, PTCH1, KCNH1, NXPH3, TSC22D4, SH2D5, RXRA, SAYSD1, KCTD11, ERH, H6PD, CAMK2A, SLC2A4RG, DLGAP4, L2HGDH, PHF5A, EPHA10, POLA2, SLC66A2, TAF1, MTFP1, PFDN6, PCDH1, PID1, RND2, CLN6, SNX29, FAM131B, UBE2I, PHLDA2, HIC2, KCNJ16, IHH, EPN1, GPC1, FOSB, PLEC, RAPGEFL1, CAPZB, CLMN, SMARCC1, MEF2D, CEND1, BHLHE22, ANP32A, SV2A, TBC1D10A, ACP7, ZNF664, ESS2, ZFYVE9, CHD5, ZNF784, KCTD16, ZNF276, ZC3H7B, YWHAG, SELENON, ADO, ASCL2, KCNMA1, ZNF319, ATF5, LRFN2, RBM14, KLF15, LMNA, TAGLN2, VSIG8, SOX8, CRIM1, JUND, SH3GLB2, PMEPA1, SLC25A10, GSK3B, DLST, ZBTB46, TMEM129, IGF2BP3, AOC3, HGS, RTL10, LAPTM5, CADM4, LONRF2, MTMR9, MED13L, RAC3, CLSTN3, LRRC20, TPRN, GPR37L1, RRBP1, ORMDL3, EPN2, EIF5AL1, NEURL1B, EIF5A, UNC5B, EMX2, CYP19A1, DCUN1D3, SLC6A3, CCDC9B, HIF3A, IL17RE, CSH2, ZNF787, PLXND1, DAZAP1, RECQL5, CLEC11A, P2RX6, LMNTD2, ZMIZ2, ZBTB42, PAPPA, DERL3, APC2, AFF2, CSDC2, CCDC71, RNF216, TECPR2, LRIG1, SLC9A1, MAFB, SETD5, ISOC2, SHC1, ZNF48, FAM53B, ITGB7, TTYH3, TSPAN11, CLASRP, TLX2, CYP26B1, LAMTOR1, DLG3, PRXL2B, H1-0, KIF1A, PPP1R16B, REEP2, NPM3, KCTD5, DUSP9, TRIM25, TFAP2E, VIPR2, CABP5, LHX3, ARHGEF25, MTHFSD, DMTN, PAX5, TMOD2, BASP1, BBC3, PAX2, NSG2, ZNF768, MARK4, HMGA2, NHS, METRN, BTBD9, MACO1, KCNT1, STAC3, DHX33, GYS1, AGAP2, MALL, RAP2B, DSCAM, ENGASE, NFIX, GPT, PRKCE, ZNF385A, RAPGEF6, TAL1, ATP6AP1, KCNN3, RIMS4, NHSL3, PAX7, RNASE11, LGI3, MYOM3, TNPO1, GZMM, SHB, METTL21A, PCTP, KCNJ4, RACGAP1, SLC6A8, NEO1, GALNT2, TRH, RAB5C, KHDRBS1, TMEM121B, KCNJ12, BARX2, KCTD17, SHF, VEZF1, PGBD5, LGI4, SOX11, USP35, RND1, CD226, OLFML2A, MAPK8IP1, GPC2, CYGB, AQP1, RBM33, TMEM200B, PDAP1, IL17REL, ZNF365, GPATCH3, KAT6A, PLCG1, SHANK3, KIAA0930, MAP7D1, NCKAP1L, STARD9, AKT2, SLC6A18, SCD5, SPDYE5, HS1BP3, APP, TMEM240, ANK3, RNF122, NDRG4, SH3PXD2A, ADM2, SLC44A2, LMO4, RPRML, WIZ, BMP8A, CIC, NSG1, DNAJB1, SORCS1, HCN4, LSM14B, MAFG, ZBTB7B, LRRC4, DTX3, TRAM2, FBXL19, CADM3, CTDSP1, SYNGR1, QSOX1, SLA2, MED26, FSTL4, CBX4, ASTN2, CX3CL1, IRX1, DVL1, MSR1, CLN8, RORC, SLC30A3, FGFR3, ITPKA, OTUD3, GP1BA, SCRT2, PPP2R5B, PODNL1, TIPARP, RIMS3, SLC34A3, E2F1, KSR1, MGAT3, IZUMO4, FOXI2, ZNF362, KCNJ11, LASP1, THRAP3, TNRC6B, CAMK2B, MYO6, ARHGEF18, TTYH1, MPZ, COPG2, FNDC5, SPDYE6, RS1, ZFAT, CHRM1, ABHD6, FKBP10, AMER1, IGDCC3, STPG1, MIDEAS, DAAM2, AMER3, TMEM86A, EIF1AD, CAMTA2, FURIN, NFE2L1, DNASE2, UBTF, GTF2H4, MAP1A, ATXN2L, SLITRK3, C10orf105, ADISSP, HNRNPA0, LRRC56, CYP2A13, SOX2, TMEM167B, LRP3, TRAF4, LRRC59, HES7, ZNF462, PSMD3, MTMR3, PRR7, SAMD4B, MYT1, ACTL8, LHFPL4, ZCCHC2, SDC3, ULK1, WDR82, NUTM2F, CHST12, ADORA1, DOC2B, SNX22, PHC3, CDC34, PALM, OLIG2, ACADS, ASIC4, CREBBP, ZNF646, CTDSP2, GAB2, ZFAND3, N4BP3, SPIRE2, GATAD2A, TNFRSF25, CEACAM4, SHH, ARRB2, SYT7, SMG5
